Paper: PMC11079275
Gene lists read by software from the paper's tables and supplementary files (Rummagene). Names were converted to human gene symbols, whatever the organism studied; row order is not kept.

Column: Table_1.docx-0-MoAbs_Probes
Genes (11): CD274 CD4 CD83 CD86 FOXP3 FUT4 IL3RA IL7R KLRB1 PTGDR2 TBX21
